Paper: PMC7529568
Gene lists read by software from the paper's tables and supplementary files (Rummagene). Names were converted to human gene symbols, whatever the organism studied; row order is not kept.

Column: TCA-11-2830.nxml--Gene
Caption: were most significantly up‐ or downregulated (up to five genes) are listed in Table **5**  List of genes whose expression levels are altered by forced expression of MOB1 in H1299 cellsMOB1AInvasion ‐ upregulationPGM5MCAMADAM12DCTN1MCTS1Invasion ‐ downregulationCUL4BCCAR1ITGBL1MPP1TLR3
Genes (11): ADAM12 CCAR1 CUL4B DCTN1 ITGBL1 MCAM MCTS1 MOB1A MPP1 PGM5 TLR3
